Gene lists read by software from the paper's tables and supplementary files (Rummagene). Names were converted to human gene symbols, whatever the organism studied; row order is not kept.

Genes (6): DIO2, GAPDH, HPRT1, OPRM1, SLC6A3, TH
Column: v1.xml-Table_1-Gene

Paper: PMC5992616
